Gene lists read by software from the paper's tables and supplementary files (Rummagene). Names were converted to human gene symbols, whatever the organism studied; row order is not kept.

Genes (33): AMBRA1, ATG10, ATG12, ATG16L1, ATG3, ATG4A, ATG4B, ATG4C, ATG4D, ATG5, ATG7, ATG9A, ATG9B, BECN1, GABARAP, MAP1LC3A, MAP1LC3B, MAP1LC3C, MLST8, MTOR, NPRL2, NPRL3, PTEN, RICTOR, RPS6, SQSTM1, TSC1, TSC2, ULK1, ULK2, UVRAG, VPS45, WIPI1
Column: ACN3-5-510-s001.xls-Feuil1-Table_S1
Caption: DEPDC5 is 75%, with members of the mTOR pathway being equally well conserved (Table **S1**)  Table S1. The majority of genes encoding major players involved in the autophagy pathway are well conserved from zebrafish to human  Click here for additional data file

Paper: PMC5945968
